Paper: PMC10259662
Gene lists read by software from the paper's tables and supplementary files (Rummagene). Names were converted to human gene symbols, whatever the organism studied; row order is not kept.

Column: CAC2-43-720-s001.docx-2-Mutation
Caption: were significantly enriched gene datasets in MPF‐R cells compared to M‐S cells (Supplementary Table **S1**)  Supporting information  Click here for additional data file
Genes (6): RB1, NF1, PIK3CA, RAD51C, NBN, ERBB2
